Gene lists read by software from the paper's tables and supplementary files (Rummagene). Names were converted to human gene symbols, whatever the organism studied; row order is not kept.

Genes (1055): H2BC21, GNLY, IER2, OASL, NUDCD2, TAFAZZIN, EPHA1, MSL3, MIER1, GSK3B, HGSNAT, COX8A, ARHGAP25, NINJ2, SEC23A, ARL15, RALGAPA2, SPAG7, PAN2, ZER1, KCNAB2, BHLHE40, SLC44A1, CYB5A, ACP5, CD151, SEC14L5, THAP3, ZNF800, TAGAP, EFHD2, CCDC92, DNMT1, RASSF2, PIK3AP1, GLUD1, TMC6, RYBP, DCP2, CDK5RAP1, KCNQ1, H4C15, YPEL2, PLCB2, SIRT7, IRF5, CRY2, HOOK3, RASAL3, VPS39, CUTC, CCDC137, DENND1A, CYFIP2, BNIP3, POMT1, IQCB1, ADGRE5, GAS7, FCGR3A, DNAH11, DDB2, MINPP1, MALT1, JCHAIN, MPDU1, ZBTB43, NOL11, FAHD1, TMEM161A, BCAS4, TACO1, EBAG9, NFKBIE, KMO, PEX2, PNPLA6, OPN3, PTCD3, GGA3, MIEF1, CCDC86, PABPC1, KPNA6, WASHC2A, RPS3, YBX3, CASP8, UNC93B1, POLR2L, CD52, FBRS, SLC9A8, CORO7, SUGP2, SEMA4A, DNASE1L3, SIRPB1, ZBED4, SETD7, PKIA, OTUD1, SIPA1L3, CLEC12A, PLAGL1, SNTB2, RPL34, SIGLEC10, SPOCK2, BTBD7, MAP7D1, CLEC2L, MIB2, UNC79, TBC1D10C, PRCP, PNPLA4, PAGE1, PEX6, SGF29, TRIM11, IL1RN, TNFAIP3, NLRP3, LYN, PCMTD1, NUCKS1, HNRNPUL1, CDC34, NLRP1, CLMB, DHX34, PUF60, CDC27, ITPRIP, ZNF28, G6PD, LILRB1, ZC3H7A, VPS18, NPRL2, MARCHF6, PARP4, RCN2, EBP, CKAP4, ADCY3, TGIF1, NFIL3, FAF1, FCN1, SDCCAG8, SYNJ1, HBA1, GPATCH3, FAM53B, ABCE1, HCK, FRMD4B, WDR20, SCCPDH, IMPDH2, DDX50, GPR132, HPS4, UBA7, NEXN, CHST11, C10orf88, MTMR9, KCTD5, IRF8, CLIP4, ECD, ZCCHC2, ZYX, TBCD, ZCCHC3, MRFAP1L2, RLIG1, CNEP1R1, SPSB1, BMPR1B, ITGAM, GP5, IVD, KIAA0930, UGCG, MGAT4A, RASSF4, NENF, GLE1, CREBRF, RNF166, FRAT1, PIEZO1, CTSS, RPL18A, ASNSD1, FCGR1A, TRAPPC10, DIS3L2, ARL6IP5, PAAF1, CORO1C, PFKFB3, CD160, F13A1, METTL17, HBA2, DIAPH1, CLASRP, IDH3B, HMCES, ZFAND3, UMPS, BTN2A2, RAD21, S100A9, CEMP1, ARMC10, UCKL1, PRKAR2B, ZNF497, GAPT, IER5, FLII, DUSP1, MADD, BIN1, EBF1, TEX2, CHURC1, CCDC9, CNOT6, EIF1AD, PI4K2A, PTGER4, SIAH2, RIOK3, EPC1, CLK2, IARS1, TPGS1, HABP4, ZNF83, WDR48, PHF8, GMPPA, IL18RAP, PPM1L, RNF139, RSL24D1, ALG10, GLT1D1, RETREG1, FBXL6, SAFB2, NPTN, KPNA3, CDS2, RABEP2, DNAJC15, SEC24C, SLC10A3, DMXL1, MOCS2, BCL11A, PSMD3, TSPAN33, ASB7, CLNS1A, UBQLN1, SCAND1, SEMA4B, KPNA2, RPL7, TFIP11, STRBP, TSR3, ZNF317, H1-10, GAA, LPIN2, TCF20, CUL4A, C9orf72, GLCCI1, NUDT16L1, EIF6, SMARCD3, TK2, DDX27, MYO1G, SAXO6, RCHY1, CD74, RSRP1, RASA3, MALSU1, SRM, CNBP, CD300LF, CEBPD, HNMT, ERH, OXNAD1, RABGGTA, KATNAL1, FGFBP2, WASF2, PXK, CCR7, TYMP, DLK1, LILRB3, MAN1A2, MRPS11, GRN, INTS10, NAPRT, DSTN, ANAPC2, TIMM10, KLF6, UBE2B, RIMKLB, CYP2R1, CPSF1, PRAM1, DLG4, DEGS1, PPOX, SUGP1, RAP1A, TAOK1, ZNF326, LDLR, BLK, CDCA7L, TNFRSF1B, TMEM38B, DHX36, HLTF, CD320, POT1, SCML4, GZMK, JADE2, APPL1, CENATAC, CCDC22, TSPAN32, CALM1, RAC1, TPK1, NFKB1, CFAP97D2, GBA1, TSC2, LAIR2, LRRC42, FCER2, SCLT1, ZBTB17, CYBA, SERPINF1, NAXE, RBM26, TRAPPC12, USPL1, GAS6, AP5Z1, ARPC1B, STRIP2, RPS6, SCPEP1, IKZF3, ATPAF2, CHRNE, SRD5A1, SH3TC1, MLLT6, R3HCC1L, TIMM13, ITGB7, FBXO21, G0S2, UBE2K, SCIMP, NFKBIA, LPP, RCE1, ARHGAP6, CERCAM, RPS6KA1, KIF14, CXCR4, SNX6, ITGA4, LPAR6, SLC39A11, PCBP2, YBX1, ZNF385A, URI1, RELT, PRKCH, DTWD1, MTR, PDRG1, USF2, ZFX, DUSP6, ZNF384, CEP78, FMNL2, DMAC1, CD7, HK3, MAX, PEAR1, IL7R, POMGNT1, TMEM158, NIBAN3, ITGB5, SMARCD2, SUPT4H1, VPS16, CFAP20, AKR1C3, FAM193B, CCT3, C10orf143, HECTD3, ARFIP2, IGF2BP3, PRKG1, NFATC2IP, MYDGF, TNFRSF13C, ABHD8, ADAM15, RAB5C, SHLD2, CDC5L, GOT2, ST6GALNAC4, WRNIP1, PGP, KIF2A, GFM1, RIF1, GEMIN8, CITED4, STK39, CD300A, RBM38, DAPP1, ANP32B, HSD17B10, GPBP1L1, HEXB, CBFB, YRDC, NT5M, VAV3, IL16, COG3, TRMT2A, MTMR6, ESF1, USP24, RAB6B, IFIT3, BCL3, LRPPRC, WDR37, FCAR, SLC38A10, XK, MPL, LAS1L, NDUFB8, PDXK, SPON2, CD83, MVP, MRPS23, HPSE, ZNF101, INTS7, EVI5, PLAUR, THAP11, SULF2, PREPL, IL13RA1, NDUFB3, MAGED1, SCO1, PCBP1, SUN1, FCGRT, DIS3, UBC, GIMAP2, RPS19, ACTN4, GTF2I, PPWD1, ESS2, CD79A, QRICH1, FAM120A, RBM4, PLK3, RGS1, EIF3B, LIN52, DPYD, KIR2DL3, CAPNS1, RPL10A, CSF3R, SMN1, MOAP1, BIN3, ABCB10, CCNE2, B3GALT6, KBTBD12, ANO6, TMEM208, SNRPB, WDR54, EIF4G2, SNRPN, WNK1, ADK, SLC38A2, MEF2C, SH2D1B, ST3GAL5, IL10RA, PDE6G, CLEC2B, CWF19L1, RBBP6, EIF2B4, CHST2, ALG5, ESRRA, ERI3, CXXC5, PPP3R1, CPSF7, SOCS3, BAIAP3, LRRFIP2, RBM19, CAPN7, ATP9A, ZBTB49, UAP1, MEFV, HES4, EXOSC8, SGK1, LILRA4, SSBP4, CD226, ACADS, RPS29, ANGPT1, ADAM28, IL12RB1, USO1, RPUSD1, FBXO33, ZPR1, SP100, TERF1, PIK3CD, FOXK1, ZNF746, TFEB, RNPEP, ZNF480, RNF187, DERL3, CEBPZ, CXCL8, DDRGK1, BPIFB3, LPCAT1, PABIR2, IL2RB, TFPI, MS4A6A, ANKRD11, PGAP3, FH, CMTR1, STRIP1, TXNDC12, PAFAH2, ITGA2B, GATD1, SIGLEC9, FAHD2A, ARRDC2, RARA, FAM177B, PPP1R16B, IL2RG, ABL1, LCP1, SH2B2, RIDA, OAS3, PXT1, IQGAP1, CD86, RPL8, RCBTB2, SERPINA1, PRDX4, P2RX4, ALDH2, BRAT1, CTBP1, NOC4L, SH3BP2, CTDNEP1, ATPSCKMT, FCER1A, ZC3HAV1, EXOSC6, ATP5MC1, FOSL2, ATP6V0E2, RUNX1T1, ATP1B1, SORL1, TSEN54, NAPG, APBA2, TLE4, PER1, BLOC1S4, KIFAP3, RGS9, MAP3K7CL, PCNA, NFKBID, FAM162A, COPS7B, MBTPS1, CSDC2, SLC23A2, NSRP1, NMT2, NDRG2, PIGC, ARK2N, APOL3, METTL18, MCMBP, PLXNA4, RBM4B, CCDC175, PCYT2, OAT, VCL, CD300C, SNN, KHDC4, DYNLL2, LRRC8A, APOBEC3A, CCNL2, CARD9, BANP, PELI1, BTG1, VTI1A, TBC1D8, MAPKAPK5, TGS1, MTO1, PYGB, LSP1, POLR2C, RASGRP4, MTERF1, TRABD2A, GZMB, MAD1L1, DOCK2, TNFAIP8, LEMD3, PNMA1, MCM5, GPR137B, PTPN12, NAAA, RETN, PARP12, ECSIT, C3orf38, SLAIN2, ZBTB7A, ARRB2, MAP3K14, ELF1, NIPBL, NDOR1, GNG2, PLD4, MLEC, RNF126, HRAS, SLFN14, GBA2, VWF, DDIT4, ZNF385D, WRAP73, RTL8A, BRI3, PARP15, SPDYE3, MPZL1, KCTD20, CD14, CNOT11, PMM1, CYSLTR1, GLRX5, CXCR2, EEF1D, TGFB1, ISYNA1, CDC42BPB, DDX49, MTURN, DDX5, TBL3, ZNF48, MRPL9, BTBD2, ZNF467, GTF3C2, EXT1, NSMCE2, TTYH2, CES2, PNOC, PARD6G, DOP1B, SLAMF6, RNASEH1, EPB41, LY96, TMCO1, KDM1A, PDHA1, PMPCA, SNRPA1, ADIPOR2, PANK4, CCDC77, SKIC3, MTPN, RRP36, GOLGA8B, TMED9, PTPN22, CLDN5, SHISA4, TSC22D4, ARID5B, SNRNP200, ANTKMT, ANPEP, RBPMS2, ZFP36L2, GGACT, ANKRA2, ZNF714, TFAM, LOC128125822, API5, GRK5, NOSIP, UBR7, ITGB2, CD3D, MED22, TRABD, PLA2G7, TSPAN3, CDC25B, REEP3, IL18BP, ZNF335, HMGXB4, EMC1, QPCT, HNRNPA2B1, SNX8, TARS2, WAPL, CMPK1, STK40, EEF2, RAB27B, STAT4, MON2, CLSTN1, YPEL3, TRAP1, CCDC88B, TMOD3, SIPA1, C8orf82, AXL, HSH2D, CHTF18, NDUFAF4, CHD7, LYL1, ANAPC4, TBCC, USP28, AUH, UBTF, SPTAN1, KIFC3, STX3, PUM3, CLDN11, AP1S1, AKAP8L, USP10, PPME1, ELP5, MTRR, RB1CC1, XTBD1, ZNF367, KLRD1, ILF2, PRKCB, SEMA4D, CABP7, PLP1, FEM1A, STK4, S100A6, ISG20L2, P2RX5, TMEM200B, GRK6, FAM53C, SUPT7L, HERC3, LILRB4, SF3B3, GNAQ, ZMIZ1, TMEM42, HDIP1, TUFM, PINK1, NIT2, H4C16, BRMS1, WDR18, MPEG1, HOOK2, FOS, TMPO, H2AC14, NCOA7, KRT10, CEBPB, GNPDA1, SIRAL2, STARD8, FASTK, TMEM203, GALK1, DELE1, RSPH14, LILRA2, ABR, DACH1, CD5, ATG2A, RPS2, SAMSN1, DDX19B, CCDC93, CDK12, ELP2, AIM2, NAMPT, DENND4B, TCIRG1, CD1D, MARCHF2, LZTFL1, TMEM186, QTGAL, ADAP2, RPS14, CAB39, UBE4A, NTMT1, ST3GAL2, LIMD2, FIG4, OSBPL8, TAF6L, RPL32, CIAO2B, AMFR, DNASE1, SF3A2, TTC13, UBA5, YIF1A, PKN2, CDYL2, LLGL2, HMOX2, PRF1, GRK3, MAP2K2, PEX16, GFER, RNF149, ANKMY1, SLC7A6, ABCD3, VDR, CAMKMT, ZNF75A, SRP68, CLEC1B, RSAD1, UBE2E2, CDK2AP1, DGCR2, ADPGK, SLC1A5, FCRL2, FAM199X, SLC15A4, WDR77, NPEPPS, CALD1, ANP32A, GLS, NOP53, PTGER2, TOR1A, TTC7A, MAGT1, SP3, ZNF577, TBX21, FREM3, FBP1, P2RY13, STARD5, ZXDC, CCDC59, FNBP1L, SECTM1, UMAD1, TOR2A, CA5B, RMND1, CEP350, ZNRD2, CCNL1, RPF1, PTEN, DPP3, ATP13A1, CBX7, JUNB, INPP5D, DPH7, RRP12, FRAT2, CROT, TNNI2, IKZF1, FES, SLC35D2, RPS25, GNGT2, ZAP70, SRRD, PRRG3, PDE5A, ZNF71, RTN4, EFCAB13, AOAH, PLEKHM2, REEP4, UST, RNF41, GPR65, GADD45A, SYNGR1, EPM2AIP1, AKAP9, PLCG2, MMP24, TTC16, CDC37L1, S1PR4, KAT8, GZMA, GPD1L, LILRA1, TAF8, CCNQ, TRIM8, IRAG1, MED24, ITGAL, FAM89B, NUP42, TIMM29, GDF11, MAFF, UBAP2, FOXJ2, SPPL3, CXCL2, H4C3, ITGB3, ICAM1, CCDC32, TMEM175, POU6F2, EDEM1
Column: 13578_2022_750_MOESM6_ESM.xlsx-DEmRNA-geneID
Caption: A total of 5 patients with pneumonia and **6**  Additional file 6: Table S2. Primers sequences for four candidate mRNAs and reference mRNA

Paper: PMC8827164
